Gene lists read by software from the paper's tables and supplementary files (Rummagene). Names were converted to human gene symbols, whatever the organism studied; row order is not kept.

Genes (12): GAPDH STAT5A ELF5 CSN3 ACTB CSN2 RPS23 JAK2 SOCS3 STAT5B AKT1 PRLR
Column: Data_Sheet_1.docx-0-Unnamed_0

Paper: PMC12536222
